Paper: PMC10067401
Source: Rummagene, which extracts columns of genes from supplementary tables. Genes are given as human symbols even where the study used another organism, and not in the table's order.

Column: CAS-114-1324-s002.xlsx-Table_S2-Unnamed_1
Caption: bank before shipment. Details about Cat#, RRID, and culture conditions are given in Table **S1**  Tables S1‐S7  Click here for additional data file
Genes (12): DDC, DRD1, DRD2, DRD3, DRD4, DRD5, GAPDH, NANOG, POU5F1, PROX1, SOX2, TH

Column: CAS-114-1324-s002.xlsx-Table_S3A-Unnamed_1
Caption: bank before shipment. Details about Cat#, RRID, and culture conditions are given in Table **S1**  Tables S1‐S7  Click here for additional data file
Genes (13): ALK, ARID1A, ARID2, ATRX, DAXX, ERBB4, FLT3, KDR, MEN1, RNF43, STK11, TGFBR2, TP53

Column: CAS-114-1324-s002.xlsx-Table_S3B-Unnamed_1
Caption: bank before shipment. Details about Cat#, RRID, and culture conditions are given in Table **S1**  Tables S1‐S7  Click here for additional data file
Genes (13): ARID1A, ARID2, ATM, ATRX, DAXX, ERBB4, FLT3, KDR, NOTCH1, RNF43, STK11, TGFBR2, TP53

Column: CAS-114-1324-s002.xlsx-Table_S3C-Unnamed_1
Caption: bank before shipment. Details about Cat#, RRID, and culture conditions are given in Table **S1**  Tables S1‐S7  Click here for additional data file
Genes (11): ARID1A, ARID2, BAP1, DAXX, ERBB4, FLT3, KDR, MEN1, RNF43, STK11, TP53

Column: CAS-114-1324-s002.xlsx-Table_S3D-Unnamed_1
Caption: bank before shipment. Details about Cat#, RRID, and culture conditions are given in Table **S1**  Tables S1‐S7  Click here for additional data file
Genes (12): ARID2, ATRX, CTNNB1, DAXX, FBXW7, FLT3, KDR, MEN1, PIK3CA, RNF43, SMAD4, TGFBR2

Column: CAS-114-1324-s002.xlsx-Table_S4A-Unnamed_0
Caption: bank before shipment. Details about Cat#, RRID, and culture conditions are given in Table **S1**  Tables S1‐S7  Click here for additional data file
Genes (175): ADD3, AGR2, AKAP12, ANKRD36C, ANLN, ANXA1, ANXA2, ANXA3, ARL6IP1, ASF1B, ATAD2, BIRC5, BPIFB1, BRCA1, BZW2, CALB1, CAPG, CAV1, CAV2, CCL20, CCNB1, CCNB2, CCND1, CD59, CD63, CD9, CDH6, CDK1, CDKN3, CEACAM5, CENPF, CENPM, CENPN, CENPV, CFLAR, CISD3, CITED4, CKS2, CLSPN, COL17A1, CXCL1, CXCL5, CXCL8, CYSTM1, DCBLD2, DHFR, DKK1, DUOXA2, DUT, EDN1, EFHD2, ELF3, ETS1, F3, FABP5, FAM111A, FAM111B, FAM3C, FERMT1, FEZ2, FLNA, FTL, FXYD3, GABRP, GDF15, GINS2, GIPC1, GOLM1, H1-0, H1-1, H1-2, H2AX, H2AZ1, H2AZ2, H4C3, HELLS, HMGA1, HMGB1, HMGB2, HMGN2, HMMR, HS3ST1, IL32, IQGAP2, ISG20, ITGA2, ITGB1, ITGB4, ITGB8, KRT19, KRT6A, KRT7, LAMC2, LCN2, LGALS4, LRRC8A, MACROD2, MAD2L1, MAP1B, MDK, MET, MIEN1, MKI67, MT1X, MYBL2, MYL6, NDRG1, NFE2L3, NUCKS1, NUSAP1, OARD1, OCIAD2, ONECUT1, ONECUT2, PCLAF, PCNA, PHLDA2, PLAT, PLAU, PLK2, PMEPA1, PPP1R14B, PRSS1, PRSS2, PSMB3, PTTG1, REG4, RHOC, RPA3, RPL23, RRM2, S100P, SAV1, SCD, SFTA2, SH3BGRL3, SIVA1, SLC40A1, SLC7A11, SMC4, SNRNP25, SNRPD1, SPINK1, SPRR3, STAP2, STMN1, SYNGR2, TACSTD2, TFF1, TFF2, TIMP1, TINAGL1, TK1, TM4SF1, TM4SF20, TMC5, TMEM106C, TMPO, TMSB10, TMSB4X, TNFRSF12A, TNIP1, TOP2A, TPX2, TRIM29, TSPAN1, TUBA1B, TYMS, UBE2C, UBE2S, UBE2T, VAMP8, WWTR1, ZNF292, ZWINT

Column: CAS-114-1324-s002.xlsx-Table_S4B-Unnamed_0
Caption: bank before shipment. Details about Cat#, RRID, and culture conditions are given in Table **S1**  Tables S1‐S7  Click here for additional data file
Genes (384): ACOT7, ADISSP, ADK, AGR2, AGRN, AGTR1, AHNAK, ALCAM, ALDOC, ALYREF, ANGPTL4, ANLN, APOL1, APOL2, APP, APRT, ARFGAP3, ARLN, ARPC5L, ASF1B, ASPH, ASS1, ATAD2, ATP1B1, ATP5MC1, B2M, BACE2, BIK, BIRC5, BMP2, BNIP3L, BRCA1, BUB3, C1QBP, CA9, CACYBP, CALB1, CALD1, CAMK2N1, CAPG, CAST, CAV1, CCDC85B, CCNB1, CCNB2, CCNI, CCT2, CCT3, CCT5, CCT6A, CD109, CD24, CD2AP, CD99, CDA, CDC6, CDH1, CDK1, CDK4, CDKN3, CDT1, CEACAM5, CEACAM6, CEMIP, CENPF, CENPH, CENPK, CENPM, CENPN, CENPV, CENPW, CENPX, CHCHD10, CHCHD2, CHEK1, CIB1, CISD3, CKS1B, CKS2, CLDN2, CLDN3, CLDN4, CLSPN, CLSTN1, COL17A1, COL6A1, COMMD4, COTL1, COXFA4L3, CPM, CTSD, CYCS, DCTPP1, DCXR, DDX46, DEK, DHFR, DHRS3, DHRS9, DKC1, DNAJC9, DNMT1, DNPH1, DSG2, DTYMK, DUT, EBNA1BP2, EEF1B2, EFNA1, EGLN3, EIF4A2, EIF5A, ELF3, ENO1, ENO2, ERBB3, ERH, ERO1A, F3, FA2H, FABP5, FAM111B, FAM162A, FAM3C, FAM3D, FAM89B, FEN1, FGF19, FNDC3B, FOSL2, FTH1, FUS, FXYD3, GABRP, GAPDH, GCNT3, GCSH, GGCT, GINS2, GLRX, GPI, GPRC5A, GPRC5C, GSTO1, H1-1, H1-2, H2AX, H2AZ1, H2AZ2, H4C3, HELLS, HK2, HLA-A, HLA-B, HLA-C, HMGB1, HMGB2, HMGB3, HMGN2, HMMR, HNRNPA2B1, HNRNPAB, HNRNPH1, HNRNPM, HSD17B10, HSP90AA1, HSPD1, HSPE1, IARS1, ID1, IFITM3, IGFBP6, ILF2, INSIG2, IRF1, ISG20, ITGA3, ITGAE, ITGB1, ITGB4, ITM2B, KIF23, KPNA2, KRT13, LAPTM4A, LDHA, LDHB, LGALS1, LIFR, LPP, LRP10, LSM3, LSM4, LSM5, LYAR, MAD2L1, MAGOHB, MCM3, MCM4, MCM6, MCM7, METTL26, MKI67, MMEL1, MPZL2, MRPL11, MRPL12, MRPL51, MRPL52, MRPS10, MRPS12, MRPS16, MRPS34, MT1X, MTHFD2, MUC1, MUC16, MUC5AC, MUC5B, MYBL2, NAA10, NASP, NDRG1, NDUFAB1, NDUFAF8, NDUFB10, NDUFS6, NHERF1, NHP2, NIBAN2, NME1, NNMT, NOP56, NPM1, NUCLEOLIN, NUDC, NUDT1, NUSAP1, ODC1, ORC6, P4HA1, PA2G4, PAICS, PARP1, PCBD1, PCLAF, PCNA, PDCD5, PDZK1IP1, PERP, PFN1, PGK1, PGP, PHB1, PKM, PLAT, PLOD2, PLS3, PNRC1, POFUT4, POLD2, POLR2G, POLR2I, POLR3K, PPIA, PPIF, PPP1CB, PRKDC, PRMT1, PRR15, PRSS1, PRSS2, PRSS8, PSAT1, PSCA, PSMB3, PSMC3, PTBP3, PTMA, PTPRR, PTTG1, QSOX1, RAN, RANBP1, RBP1, REG4, RFC2, RNASET2, RNF128, RPA3, RPL23, RPS26, RRM2, RUVBL1, S100A4, S100P, SAT1, SAV1, SDC1, SDCBP2, SEC61G, SEMA3B, SEMA4B, SERPINA1, SFN, SFPQ, SIVA1, SLBP, SLC14A1, SLC16A3, SLC2A1, SLC3A2, SLC44A4, SLCO4A1, SMC4, SNRNP25, SNRPB, SNRPD1, SNRPD2, SNRPE, SNRPG, SOX4, SPP1, SPRR3, SRM, SRSF2, SRSF3, SRSF7, SSBP1, ST14, ST3GAL4, STMN1, STOML2, SUPT16H, TACSTD2, TAPBP, TCN1, TFF1, TFF2, TFF3, TGM2, TIMM13, TIMP2, TK1, TM4SF20, TM4SF4, TMBIM1, TMCC1, TMEM106C, TMEM123, TMEM45B, TMEM59, TMPO, TMPRSS2, TMPRSS4, TNFSF10, TOMM40, TOP2A, TPM1, TPT1, TPX2, TSPAN1, TSPAN3, TSPO, TUBA1B, TUBA1C, TUBB, TUBB4B, TUBG1, TUFM, TXN, TXNIP, TYMS, UBE2C, UBE2H, UBE2S, UBE2T, VAMP8, VPS13D, WASF2, WBP2, WDR45B, ZKSCAN1, ZWINT

Column: CAS-114-1324-s002.xlsx-Table_S4C-Unnamed_0
Caption: bank before shipment. Details about Cat#, RRID, and culture conditions are given in Table **S1**  Tables S1‐S7  Click here for additional data file
Genes (104): ACTB, AGR2, AKAP12, ANKRD36C, ANLN, ANXA4, APOL1, ATAD2, BACE2, BIRC5, BPIFB1, CAV1, CCNB1, CDK1, CDKN3, CEACAM5, CENPF, CKS1B, CKS2, CLDN10, CLDN2, COXFA4L3, CST3, CTSD, DHFR, DMBT1, DNAJC9, DUOX2, DUOXA2, DUSP5, DUT, EGLN3, ERO1A, F3, FAM111B, FERMT1, FLNB, GPX2, H1-1, H2AX, H2AZ1, H4C3, HELLS, HMMR, IGFBP6, IL32, KPNA2, LCN2, LGALS3BP, LY6E, LYZ, MACROD2, MKI67, MT-ATP6, MT-CO1, MT-CO3, MT-CYB, MT-ND1, MT-ND3, MT-ND4, MT-ND5, MT1X, MUC5B, MYBL2, NDRG1, NQO1, NUSAP1, ONECUT2, ORC6, PCLAF, PHLDA2, PLAT, PLAU, PSCA, PTTG1, RPL23, RRM2, S100A10, SERPINB1, SFN, SH3BGRL3, SLC12A2, SOD1, SPINK1, STMN1, TCN1, TESC, TFF2, TK1, TM4SF20, TNFRSF12A, TOP2A, TPX2, TST, TUBA1B, TUBA1C, TUBB, TUBB4B, TYMS, UBE2C, UBE2S, UBE2T, VDAC2, ZWINT

Column: CAS-114-1324-s002.xlsx-Table_S4D-Unnamed_0
Caption: bank before shipment. Details about Cat#, RRID, and culture conditions are given in Table **S1**  Tables S1‐S7  Click here for additional data file
Genes (166): ACSM3, ADH1C, AGR2, AKAP9, ALDH1A3, ANKRD11, ANKRD36C, ANXA1, ANXA5, ARF5, ARPC1A, ARPC1B, ATP5MF, ATP6V1F, BAIAP2L1, BIRC5, BRI3, BUD23, BUD31, BYSL, C12orf75, C6orf132, CALB1, CALD1, CAPZA2, CAV1, CAV2, CCNB1, CCND3, CD163L1, CD47, CDC5L, CDK1, CEACAM5, CEACAM6, CENPX, CLDN10, CLDN2, CLDN3, CLDN4, COL17A1, COPS6, CPM, CST1, CST3, CSTB, CYB5B, CYBA, CYSTM1, DDIT4, DEPDC1B, DYNLT3, ECM1, EIF4H, FAM3C, FCGBP, FHL2, FIS1, FOXP4, FXYD3, GABRP, GNB2, GSTK1, GTF2I, H1-1, H4C3, HLA-A, HMGA1, HMMR, HPGD, HSD17B2, HSP90AB1, HSPB1, IGFBP2, IL32, INSIG1, IQGAP2, ITGA6, ITGB1, KPNA2, KRT13, KRTCAP3, LAMTOR4, LGALS3, LGALS4, LGMN, LIMA1, LYZ, MALL, MCM7, MDFI, MDH2, MED20, MKI67, MMP1, MRPL14, MRPS10, MRPS33, MSN, MT-CYB, MTHFS, NDUFB2, NDUFC2, NUSAP1, OARD1, ONECUT1, PCLAF, PDAP1, PHGR1, PLAC8, PLAT, PLAU, PLP2, POLR2J, PPARG, PTTG1, REG4, RGS5, RHEB, RNASE1, RRM2, S100A4, SBDS, SEM1, SERPINE2, SLC14A1, SLC40A1, SLC44A4, SLPI, SPATS2L, SPINK1, SPINK4, SPP1, SPRR3, SQSTM1, SRI, SSBP1, STMN1, SYPL1, TAF8, TES, TFF1, TFF2, TFF3, TGM2, TIMP1, TK1, TM4SF20, TM4SF4, TMEM141, TOP2A, TPX2, TRERF1, TSPAN8, TUBA1B, TUBB, TXN, UBE2C, UBE2S, UBE2T, UNC5CL, VCAN, VEGFA, WASL, YWHAG, ZNHIT1

Column: CAS-114-1324-s002.xlsx-Table_S4E-Unnamed_0
Caption: bank before shipment. Details about Cat#, RRID, and culture conditions are given in Table **S1**  Tables S1‐S7  Click here for additional data file
Genes (227): ACOT7, ADD3, AGR2, ALYREF, ANKRD36C, ANLN, ANXA1, ANXA11, ANXA2, APOA2, AQP5, AREG, ARL6IP1, ASF1B, ATAD2, ATP5MC1, AUP1, B2M, BIRC5, BPIFB1, BRCA1, CA9, CALB1, CALD1, CAMK2N1, CAV1, CCNB1, CCNB2, CCT2, CCT7, CD24, CD44, CDK1, CDKN3, CENPF, CENPH, CENPK, CENPM, CENPN, CENPW, CENPX, CHEK1, CKLF, CKS1B, CKS2, CLDN18, CLSPN, COX5B, COXFA4L3, CSTB, CXCL5, CXCL8, CYSTM1, DCBLD2, DCXR, DDIT4, DEK, DHFR, DKK1, DNAJC9, DNMT1, DTYMK, DUOX2, DUOXA2, DUT, DYNC2I2, EGLN3, EHF, EIF4EBP1, EIF5A, ESCO2, F3, FAM111B, FAM3C, FANCI, FEN1, FTL, FUS, FXYD3, GABRP, GCNT3, GGCT, GHITM, GINS2, GNAS, GOLM1, GSKIP, H1-1, H2AX, H2AZ1, H2AZ2, H4C3, HELLS, HMGA1, HMGB1, HMGB2, HMGB3, HMGN1, HMGN2, HMMR, HNRNPAB, HNRNPH1, HSP90AA1, IER3, IFITM2, IFITM3, IQGAP2, ITGB1, KIF5B, KPNA2, KRT7, LASP1, LCN2, LEMD1, LGALS3, LGALS4, LITAF, LMO4, LRRC8A, LSM4, MACROD2, MAD2L1, MCM4, MCM7, MCU, MDK, MKI67, MMP7, MRPS10, MUC13, MUC3A, MVP, MYBL2, NASP, NME1, NUDT1, NUSAP1, OCIAD2, ODC1, ORC6, P4HB, PA2G4, PARK7, PCLAF, PCNA, PDXK, PFN1, PGP, PI3, PLAU, PMEPA1, PNN, PNRC1, POLE4, PPM1G, PRKDC, PROX1, PRSS1, PRXL2A, PSMA7, PTTG1, RAN, RANBP1, RDX, RFC2, RNF43, RPA3, RPL13, RPL13A, RPL18, RPL23, RPL28, RPL31, RPS11, RPS16, RPS2, RPS24, RPS27, RPS5, RPS9, RRM2, S100A4, S100P, SAT1, SAV1, SCD, SIVA1, SLBP, SLC40A1, SMC1A, SMC2, SMC4, SMIM22, SPINK1, SPRR3, STMN1, SUCLG1, TACSTD2, TCN1, TFF1, TK1, TM4SF20, TM4SF4, TM4SF5, TM9SF3, TMC5, TMEM106C, TMPO, TMPRSS4, TOP2A, TPM1, TPX2, TRIM29, TRNP1, TUBA1B, TUBA1C, TUBB, TUBB4B, TUBG1, TYMS, UBE2C, UBE2S, UBE2T, VDAC2, WWTR1, YWHAQ, ZWINT
